Paper: PMC13748542
Gene lists read by software from the paper's tables and supplementary files (Rummagene). Names were converted to human gene symbols, whatever the organism studied; row order is not kept.

Column: 44321_2026_518_MOESM3_ESM.docx-0-Protein
Genes (29): ANXA2 AP2M1 CSRP1 CSTB DCLK1 EEF1A1 EIF2S3 ELAVL1 FLNC GSR HSPB6 MEAK7 PALLD PALM2AKAP2 PDIA6 PRDX1 RPL12 RPL30 RPL38 RPS14 RPS17 RPS2 RPS25 RPS3A RPS6 SERBP1 SYNPO2 TRIM4 TXNDC5
